Paper: PMC3578349
Source: Rummagene, which extracts columns of genes from supplementary tables. Genes are given as human symbols even where the study used another organism, and not in the table's order.

Column: fnins-07-00005.nxml--Gene_symbol
Caption: observed a positive skew in the distribution (mean rho = 0.074, min rho = −0.**5**)  Top 25 genes with anti-correlated expression patterns between mouse (Mouse expression) and human H0351.2001 (Human expression) sorted by Spearman rank correlation (rho)TMEM2ABCA8RPIAUSP28WARS2SMOC2CROTKIAA1279ACOX2AGGF1MRPS34TMLHECTR9TNFRSF11BC2orf29NCF4PAICSCEP164CECR5KIAA0174ATRXDNAJC5FRMD4ARAP1GAPCDK4
Genes (24): ABCA8, ACOX2, AGGF1, ATRX, CDK4, CEMIP2, CEP164, CNOT11, CROT, CTR9, DNAJC5, FRMD4A, HDHD5, KIFBP, MRPS34, NCF4, PAICS, RAP1GAP, RPIA, SMOC2, TMLHE, TNFRSF11B, USP28, WARS2

Column: table-s7-zeng2011-hmv-overlap.csv--Unnamed_0; table-s7-zeng2011-hmv-overlap.csv--gene_symbol
Caption: Gene-gene correlation of genes that show differential expression patterns between species in Zeng et al. (2012)  Click here for additional data file
Genes (72): ADCYAP1, ADRA1A, ALDOC, ATOSA, BCL6, CACNA1E, CACNG8, CALB1, CLCN2, CLIC1, CNTNAP4, COL24A1, COL6A1, CORT, COX6A2, CPLX3, CRH, CRYM, CTNNB1, DISC1, GABRG1, GFAP, GNG7, GPR85, GRIK1, HCN1, HTR1A, IGSF21, INPP4B, KCNAB1, KCTD4, LAMP5, LGALS1, LSAMP, LYPD1, LYPD6, MFGE8, NEFH, NMB, NNAT, NPY, NRIP3, PCDH20, PCP4, PDYN, PRSS12, RAB3B, RELN, S100B, SCN4B, SCRT1, SEMA3C, SLC1A2, SLC20A1, SLC24A3, SLC6A12, SLC6A13, SLC6A7, SNCG, SPP1, SULF1, SV2C, SYNPR, SYT2, THBS2, TMEM145, TNNT1, TRH, TRPC4, VAMP1, WFS1, WHRN

Column: table-s8-miller2010-hs-overlap.csv--Unnamed_0; table-s8-miller2010-hs-overlap.csv--gene_symbol
Caption: Gene-gene correlation of genes that show differential expression patterns between species in Miller et al. (2010)  Click here for additional data file
Genes (48): ABLIM1, ACLY, ACP1, ADK, ALCAM, AMPD3, ANGPTL2, CBFB, CCDC6, CDKN1B, CHD1L, CLK1, COL4A5, COPS8, DYNC1I2, ELOVL5, FYN, GHITM, GRAMD2B, HBEGF, HSPA2, HSPA4L, HSPA8, IGFBP7, INPP1, IQGAP1, IVNS1ABP, LEPROT, MAN2A1, MCFD2, MYLK, NCAM1, P2RX7, PEG10, PGK1, PRKCA, PRKCI, PSEN1, PTP4A2, RAB31, RNF103, SRI, TCF7L2, TGFBR3, THBS2, TXNIP, UQCRC2, ZFYVE16
